Paper: PMC6508748
Gene lists read by software from the paper's tables and supplementary files (Rummagene). Names were converted to human gene symbols, whatever the organism studied; row order is not kept.

Column: pcbi.1006981.s008.xlsx-Table_S2-Gene
Caption: < 0.01 positive Spearman and Pearson correlations, respectively, for at least one mutation type (**S2 Table**)  Correlation between mutability and recurrence of mutations in cancer-associated genes.(XLSX)  Click here for additional data file
Genes (413): RET HOOK3 MAPK1 MITF ATRX SYK MECOM FGFR4 LRP1B PAX7 SUFU PDE4DIP PTCH1 FOXL2 TCF7L2 CBLB RPL10 KLF4 CRTC1 RUNX1 CRTC3 CAMTA1 PPFIBP1 PRKAR1A RSPO2 FBXW7 FAS LRIG3 BCL11B FHIT STK11 MEN1 TPM3 HSP90AB1 BCR FOXO3 ASXL1 MN1 BRD3 ARID1A NAB2 MYCN CDKN2A RAD21 RAC1 BTK ACVR2A TRRAP SLC34A2 CRLF2 NCOR1 TERT MAP3K13 POLE PTPN13 RPL22 ARID2 EWSR1 CASP8 IDH1 RHOH FOXA1 MLH1 SMO CSF3R CHD4 BCOR NOTCH2 CCND3 NONO STAT5B HOXA13 NSD2 TCF12 ITK TNFRSF17 IRS4 ERC1 CDH11 SLC45A3 PCM1 ATR CBL KDM6A ELL FGFR3 GATA2 SRSF3 BRCA2 MSH2 STAG2 USP8 CREB3L2 AKT1 KDM5C EPAS1 MAP2K1 CCND1 RPN1 XPO1 FLI1 BAP1 PPM1D JAK1 BRAF NFKB2 NSD1 BCL7A SH3GL1 TET2 NFE2L2 FOXO4 PTK6 ETV1 NDRG1 MYO5A CDK12 ESR1 NCOR2 LEF1 TNFAIP3 CANT1 BCL9L JAK3 TENT5C KNL1 ATP1A1 GOPC ARHGAP26 FGFR2 SMAD4 TRAF7 WDCP FLT4 PML SMARCB1 PTPRK CREBBP RNF43 PER1 PTPRT NUP214 PATZ1 PLAG1 PIK3R1 KMT2D KLK2 ETV5 ARHGEF12 KCNJ5 VHL POU5F1 POLD1 IDH2 BCORL1 PSIP1 STAT6 HIF1A HOXA9 LIFR CDC73 PICALM TAL1 MSN SFRP4 FES HLA-A DAXX KAT6B NRAS AXIN1 NUP98 FCRL4 CTNNB1 AFF3 BAX TCL1A SRSF2 U2AF1 IL7R PRKACA CUX1 FLT3 NPM1 RARA PHOX2B PIK3CB SH2B3 RAF1 PBRM1 PHF6 PIK3CA MSH6 RNF213 FOXP1 PAX5 CD79B WWTR1 CALR EPS15 IL6ST COL1A1 SET PTPN11 NFATC2 ABL1 B2M BRD4 CACNA1D TRIP11 SOCS1 NOTCH1 EBF1 NTRK1 KEAP1 PPP2R1A NTRK3 QKI WT1 EZH2 MAFB PRDM16 DDIT3 MYOD1 EIF4A2 FBXO11 PDGFB DNMT3A ERBB2 NCOA1 GATA1 HRAS AKT2 NF1 SIX1 MLLT1 GNA11 PDGFRA TP53 OLIG2 MRTFA NT5C2 MPL JUN MAML2 KRAS BCL2 PPP6C RAD51B P2RY8 TPR PRCC CDK6 ARID1B TBX3 ATP2B3 SSX1 CCNB1IP1 ABI1 TSC1 RPL5 PAX3 SPOP PTPRB ATM KDR DNM2 MAX RAP1GDS1 TBL1XR1 RBM10 ERBB4 ROS1 LCK NFKBIE RSPO3 TRIM27 HSP90AA1 EIF3E APC STRN LMO2 RHOA SS18 SALL4 CREB3L1 CLTCL1 BARD1 KLF6 DEK PTEN HIP1 CYLD ARNT BCL6 BIRC3 H3-3A USP6 ACSL3 YWHAE TNFRSF14 MTOR BRCA1 DCTN1 NIN ELF4 TSHR POLQ AXIN2 LMNA UBR5 SMARCA4 FOXO1 SDHA GAS7 SRC ALK SND1 GRIN2A TOP1 PLCG1 CCDC6 BCL11A NUMA1 DDX5 DNAJB1 DDX3X MET AMER1 CARS1 ERBB3 RUNX1T1 RB1 SFPQ STAT3 NRG1 MYH9 KIF5B TGFBR2 FUS CBLC RANBP2 CDH1 EZR CEBPA KMT2C CCND2 MLLT3 PDGFRB MYD88 CARD11 SOX2 EP300 ZNF384 PAX8 NCOA2 MYB CNOT3 NKX2-1 GATA3 FGFR1 SPEN MYC CLIP1 MAP2K2 TP63 TRIM33 ZNF521 HOXA11 TCF3 CCNE1 DDX10 TSC2 DROSHA SMAD2 MED12 CXCR4 BTG1 COL2A1 AR JAK2 MDM4 DDR2 H3-3B CTCF LZTR1 CDKN1B ETNK1 GNAQ AFF4 CBFA2T3 PREX2 SF3B1 TFE3 DICER1 WIF1 PIM1 POT1 H3C2 NSD3 ACVR1 SETBP1 KIT MAP2K4 ZFHX3 PPARG HNF1A STIL ETV6 GNAS EGFR SMAD3 CIC

Column: pcbi.1006981.s010.xlsx-final_benchmark-Gene
Caption: their experimental effects on protein function, transforming effects, and other characteristics (see Methods and **S4 Table**)  Combined dataset with experimentally annotated neutral and non-neutral mutations. in 58 genes.(XLSX)  Click here for additional data file
Genes (58): DICER1 PIK3CB FLT4 EPHA2 KIT BRAF FGFR1 TGFB1 PIK3R1 CCND1 TXK XPO1 STK31 NRAS FGFR2 RAF1 MYOD1 PIK3CG SRSF2 POLD1 TGFBR2 IDH2 TP53 BRCA1 SF3B1 PIK3CD AKT3 IGF1R AXL AKT1 PTCH1 PTPN11 FGFR3 KRAS ARAF BRCA2 SMO ERBB3 DDX3X EGFR IDH1 ESR1 PIK3CA PDGFRA FLT1 MET FGFR4 RAC1 CDK12 ERBB2 PTEN CDK4 ALK CDKN2A DAPK1 MAP2K1 SMAD4 POLE

Column: pcbi.1006981.s009.xlsx-GO_Terms-gene
Caption: A full list of genes and the associated GO terms is available in Supplemental **S3 Table**  List of cancer-associated genes and GO terms.(XLSX)  Click here for additional data file
Genes (520): ARID2 KMT2D PPFIBP1 IRF4 ABI1 TERT HIP1 TNFRSF14 MLLT10 TENT5C TOP1 HOXA9 ZMYM2 ATP1A1 WIF1 MLH1 SLC34A2 SF3B1 JAK3 HOXC11 ASXL1 CXCR4 POU2AF1 CNOT3 CBL CDH11 TRIM24 FLI1 CBFB TET2 DEK TLX3 BRAF KLK2 KDM6A NUTM1 LASP1 BCL11A STAT3 NUMA1 PIM1 MSN AR MRTFA MSH2 MDM2 CDK12 NOTCH2 PTK6 APC TSHR RABEP1 RAD51B BCL6 SALL4 FEV CREBBP ETV1 SPEN CTNNB1 PBRM1 ZRSR2 U2AF1 CLTC ATF1 STAG2 NPM1 MITF PML TCF7L2 PDGFRA FIP1L1 TP63 CACNA1D USP8 BCL9 LRP1B NT5C2 TCL1A GAS7 TPR ELK4 TCF12 PIK3CB ACSL3 MN1 RAD21 GNAQ H3C2 ACVR2A FOXO4 MDM4 CUX1 RMI2 MAF PDGFRB RSPO2 PTEN IDH1 NUTM2A BRD3 PTPN13 ERG SSX2 FAT1 CDC73 SLC45A3 DDIT3 PRKACA FOXO1 EPAS1 POLE LYL1 CREB1 NSD1 LPP USP6 CEBPA SIX1 PDGFB CCND3 BCL11B KLF4 TCEA1 SS18 IKZF1 DROSHA HLA-A DNMT3A MPL TAF15 RAC1 POLQ HIF1A EPS15 FAT4 HOOK3 MYOD1 BCOR ZNF331 ZFHX3 MTCP1 PTPRB PAX8 TMPRSS2 EBF1 FCGR2B FOXA1 SOCS1 MYC NKX2-1 CLTCL1 BCR ASPSCR1 RPN1 CDKN2A HOXA13 NFKBIE SMARCA4 CD79A PICALM STRN RET UBR5 GPHN RB1 MECOM POU5F1 KDR RPL10 KDSR NSD2 HRAS MYCL CRTC3 BRCA1 EIF3E TRRAP RHOA MTOR SOX2 CBLC CREB3L2 MYCN PTPRT IKBKB MAX AKT2 FLT3 COL2A1 RARA CASP8 ATM POLD1 MALT1 SMAD2 SFRP4 PPARG RBM15 NCOA1 YWHAE AMER1 SET FAS PATZ1 SMAD3 MAP2K2 TSC2 IL2 HERPUD1 HNRNPA2B1 RNF43 CARD11 MET NIN NDRG1 FOXO3 LRIG3 CNTRL SSX1 LZTR1 KIT NF1 PREX2 EZR CDK6 HEY1 AFF4 KTN1 PPM1D RHOH NUP214 HOXD13 MSH6 PTPRC AFF1 CCDC6 FGFR1 SMARCB1 CCNB1IP1 STK11 CD274 VHL SMAD4 PAFAH1B2 GNA11 NAB2 PLCG1 SRSF2 DDX3X JAK2 AXIN1 IRS4 NCOR1 FBXW7 TFEB PPP6C LMNA ETV5 PBX1 TRIP11 SSX4 KDM5A SUFU HSP90AB1 RPL22 MLLT3 CDKN2C DDR2 ESR1 SH2B3 AKT1 GATA3 ETNK1 TFE3 FGFR3 PRKAR1A KDM5C NCOA2 FES CCND1 MED12 LEF1 SDC4 MLLT1 DAXX LMO1 ERBB3 BRD4 RANBP2 KRAS SS18L1 DNAJB1 EZH2 STAT5B PAX7 PAX5 GATA1 NF2 TCF3 LMO2 HOXD11 BRCA2 DNM2 FOXL2 ERBB2 WDCP MYD88 CCND2 NFE2L2 CCNE1 ROS1 B2M STAT6 SUZ12 SMARCD1 MYH11 PIK3R1 CD79B PTCH1 NTRK3 BARD1 PDCD1LG2 CTCF EGFR BCL2 TFG RPL5 CSF3R HSP90AA1 GATA2 BIRC3 MSI2 MLF1 HOXA11 MAP3K13 MAFB CYLD POT1 CIC TLX1 H3-3A CEP43 XPO1 ELL PHOX2B DICER1 QKI EIF4A2 TRIM33 ITK CBLB ARHGEF12 PRDM16 EP300 DDX10 PRCC TPM4 COL1A1 ARNT AXIN2 SND1 BCL3 SRSF3 GOPC FCRL4 CHCHD7 KAT6B SMO NFIB DDX5 CARS1 ZNF521 NCOR2 STIL FSTL3 ETV4 BAX EWSR1 CAMTA1 KCNJ5 P2RY8 HMGA1 BCL9L ABL2 TRAF7 MAP2K4 EML4 NONO JAK1 ATP2B3 ATR KNL1 NSD3 ABL1 ZBTB16 FHIT SYK TNFAIP3 RAP1GDS1 SETBP1 PTPN11 NRG1 IL21R PRRX1 WT1 CIITA ATRX MEN1 SFPQ BAP1 KIF5B PIK3CA SETD2 OLIG2 NR4A3 ARID1B WWTR1 HLF ACVR1 ELF4 FGFR4 JUN AFF3 BCL7A RBM10 CRLF2 ERBB4 KLF6 KMT2C SPOP MYH9 BTG1 TET1 PER1 MYO5A FUS KEAP1 FOXP1 H3-3B ETV6 FGFR2 REL ARHGAP26 PAX3 RAF1 CDX2 RUNX1T1 FBXO11 CLIP1 CREB3L1 IL7R ERC1 HOXC13 DDX6 RUNX1 NRAS MLLT11 CHD4 ARID1A GNAS BCORL1 BTK HMGA2 TP53 FLT4 GRIN2A NFATC2 HNF1A AFDN DCTN1 SH3GL1 PTPRK MAP2K1 TRIM27 TBL1XR1 CDH1 CD74 PLAG1 TNFRSF17 CDKN1B FUBP1 ZNF384 ATIC CALR CNBP MAML2 NOTCH1 TAL1 GOLGA5 NUTM2B TGFBR2 CANT1 SRC CRTC1 NFKB2 PRDM1 PDE4DIP CBFA2T3 TSC1 PSIP1 PPP2R1A RSPO3 IDH2 BCL10 MYB MAPK1 MUC1 SDHA LCK NUP98 PHF6 ALK NTRK1 RNF213 TPM3 TBX3 PCM1 IL6ST LIFR

Column: pcbi.1006981.s009.xlsx-GO_Terms-ensembl_gene_id
Caption: A full list of genes and the associated GO terms is available in Supplemental **S3 Table**  List of cancer-associated genes and GO terms.(XLSX)  Click here for additional data file
Genes (519): NRAS CLTC U2AF1 ZRSR2 MTOR SFRP4 JUN MYB ETV6 BCR MSN LRIG3 SND1 PAX8 PHOX2B NTRK3 EIF4A2 ZFHX3 IDH2 AKT2 MLLT1 NFKBIE NSD1 TET1 KDM6A AMER1 NONO ASPSCR1 PDGFRB SH2B3 GAS7 PREX2 CD74 BRAF PAX5 KCNJ5 EZH2 DDIT3 MAP2K2 MAF PTPN11 FLT4 CARS1 NUTM1 HNRNPA2B1 HRAS ARID2 RABEP1 GOLGA5 FOXO4 MYC MYOD1 FBXW7 SRC SOCS1 IDH1 ETV1 CDK12 ASXL1 ATRX PRRX1 NFATC2 TBX3 GNAQ PAX7 AFF1 ACVR2A RHOA CNBP NDRG1 FGFR4 NCOR2 CREB3L2 FUBP1 EP300 TCF12 MYO5A PIK3CA USP8 GRIN2A PIM1 SMAD2 RET BRD4 EPAS1 RARA TCL1A IL2 YWHAE MAP2K4 MYCN MLLT11 PBX1 HOXA11 P2RY8 KAT6B EPS15 POLD1 MLLT3 KIF5B DDX10 RMI2 FOXP1 FIP1L1 HIP1 RBM10 ATP2B3 KIT CEP43 AXIN1 IRS4 FGFR3 ARHGEF12 FSTL3 TNFRSF14 CXCR4 ABL1 RANBP2 JAK3 TAF15 PLCG1 DICER1 STAT6 CCNB1IP1 SUZ12 RSPO3 BAP1 BIRC3 CDKN2C DDR2 NR4A3 MYH11 NOTCH2 SETBP1 GATA1 NSD2 MYD88 RPL5 BCL9 BTK VHL MYH9 NFE2L2 CARD11 SPOP UBR5 BARD1 CCND1 ETNK1 PRKAR1A KNL1 TSC2 PTEN PBRM1 POLE MSI2 ALK MLLT10 CBLC CANT1 CEBPA NT5C2 CDH1 CCND3 SH3GL1 HOXD13 GATA3 PML SMO POU5F1 TP53 HEY1 PAFAH1B2 CIC TSHR TFE3 NUP214 KDSR CD79A KMT2D CCNE1 SLC34A2 ZNF384 LYL1 RAC1 PDCD1LG2 CDX2 JAK1 ATF1 TFEB FCRL4 CDC73 TLX1 ERG PPM1D NCOA1 CCND2 DNMT3A MECOM FBXO11 PIK3CB ITK CDKN1B KDR CREBBP SS18L1 PTPRT TFG WDCP SET FGFR2 HSP90AB1 RAD21 GATA2 HIF1A DCTN1 NSD3 NUTM2A WT1 PLAG1 SF3B1 BRCA1 ARID1B CBLB PTCH1 LPP MRTFA NF2 HMGA1 HNF1A MN1 STAT3 RAD51B CACNA1D RPL22 FCGR2B ERBB4 CBFB KDM5C BRCA2 SMAD4 PDGFB ELL CRTC1 LZTR1 ZMYM2 HERPUD1 HOXA9 MED12 EBF1 EZR KRAS PIK3R1 WIF1 SETD2 SIX1 RBM15 PAX3 MAP3K13 DDX5 NFIB MAX DDX3X AFF4 JAK2 TNFRSF17 ARID1A POLQ CNOT3 PPP2R1A MALT1 EIF3E BCL10 USP6 SOX2 DAXX PDGFRA FOXO3 TPR CSF3R AFF3 RAP1GDS1 BTG1 NOTCH1 MLH1 MAPK1 GOPC EML4 CD79B FEV NFKB2 CIITA SSX2 IKBKB LIFR FGFR1 ETV5 H3-3A IL7R KMT2C NCOA2 QKI TNFAIP3 IL6ST BCL11B KTN1 CLIP1 SYK MDM2 MLF1 STAG2 PPP6C STRN KLF6 TPM4 CRLF2 NUMA1 CTNNB1 ETV4 BCOR MAFB CDKN2A FHIT CD274 TAL1 HLA-A BCL11A MEN1 COL1A1 FOXA1 ARHGAP26 GNA11 ESR1 POU2AF1 SPEN HMGA2 ROS1 SMARCB1 RB1 TOP1 BCORL1 BCL7A TCEA1 KEAP1 AXIN2 ELK4 RHOH ABL2 RPN1 AFDN ATP1A1 ATM LRP1B PPFIBP1 CBFA2T3 CASP8 PTPRC PTPRB MYCL HOXA13 ABI1 FAT1 ACSL3 MUC1 PRCC DNAJB1 IL21R PPARG NPM1 CYLD TRIP11 AKT1 FAS EGFR LCK TRIM27 CHCHD7 NTRK1 PTPN13 HOXC13 TRRAP BCL3 SDC4 PRKACA PTPRK SSX1 IRF4 STK11 NIN TP63 FLI1 PTK6 SRSF2 ZNF521 STAT5B COL2A1 TCF7L2 FLT3 CLTCL1 NAB2 CBL NCOR1 GPHN TENT5C SLC45A3 LMO2 HSP90AA1 ACVR1 TLX3 AR SRSF3 APC B2M EWSR1 KDM5A ELF4 SSX4 ARNT CDK6 HOOK3 FOXO1 CTCF PRDM16 SMARCA4 NRG1 TSC1 MITF TMPRSS2 NUTM2B TGFBR2 CHD4 ERC1 MET TERT LASP1 MAP2K1 DNM2 WWTR1 RUNX1T1 PCM1 GNAS MPL KLF4 ZBTB16 TPM3 TRAF7 ERBB3 TET2 TCF3 PHF6 XPO1 CREB1 BRD3 ATIC MAML2 TRIM24 TBL1XR1 CAMTA1 NUP98 IKZF1 FUS SMARCD1 RUNX1 SMAD3 MSH6 PICALM RAF1 NF1 NKX2-1 DDX6 SUFU LMO1 BAX CDH11 PDE4DIP STIL MTCP1 ZNF331 LMNA CRTC3 SFPQ PATZ1 SALL4 FOXL2 SS18 OLIG2 RNF43 CALR RNF213 SDHA BCL2 CUX1 RPL10 BCL9L HOXD11 RSPO2 ERBB2 LEF1 DEK HOXC11 TRIM33 FES CNTRL POT1 MSH2 KLK2 PRDM1 PER1 BCL6 CCDC6 PSIP1 H3-3B DROSHA FAT4 ATR CREB3L1 MDM4 HLF REL
